Source: Rummagene, which extracts columns of genes from supplementary tables. Genes are given as human symbols even where the study used another organism, and not in the table's order.

Genes (9): CCL2, CCL5, CD47, TLR7, CCR2, CSF1, CSF1R, CR2, CD40
Column: pharmaceutics-16-00865.nxml-Table_1-Target

Paper: PMC11280177
